Gene lists read by software from the paper's tables and supplementary files (Rummagene). Names were converted to human gene symbols, whatever the organism studied; row order is not kept.

Genes (10): ACE, IL6, LOX, MMP10, MMP2, MMP3, MMP9, NOS3, TIMP1, TIMP2
Column: 1465-9921-15-54.nxml--Abbreviation
Caption: balance was measured in the four cardiac chambers. Genes involved in collagen-synthesis promotion (ACE, TGF-β**1**)  TaqMan one-gene expression assaysACE1TGF-β1LOXMMP-2MMP-3MMP-9MMP-10TIMP1TIMP2NOS3IL-6

Paper: PMC4012097
